Paper: PMC6617625
Gene lists read by software from the paper's tables and supplementary files (Rummagene). Names were converted to human gene symbols, whatever the organism studied; row order is not kept.

Column: 41065_2019_100_MOESM6_ESM.xls-Sheet1-Supplementary_File_3_Univariate_survival_analysis_identified_43_genes_as_independent_prognostic_biomarkers
Caption: CCDC80, and MFAP5 were the highest ranked risk markers as presented in Additional file **6**  Univariate survival analysis identified 43 genes as independent prognostic biomarkers. (XLS 20 kb)
Genes (77): SMAD7, SGCD, LRRC32, SPON1, EDNRA, CH25H, DCLK1, FBXL7, EHD2, CYBRD1, CCN1, CXCL12, LAMA2, FBN1, PODN, THBS1, PAMR1, OMD, SNED1, GALNT15, EPB41L2, LATS2, LAMA4, INHBA, ADGRA2, CD99L2, TIMP2, MMP11, DCN, DDR2, FBLN2, EMILIN1, PRSS23, P3H4, NDN, SFRP2, LAMB2, SSC5D, CRISPLD2, GAS7, CCDC80, OLFML1, TSC22D3, JDP2, DPT, MFAP2, CCN2, FSTL1, COL10A1, C3, LPAR1, ATXN1, KIF26B, TPST1, HIC1, TMEM119, NES, TGFB3, PALM, KCNE4, CILP, BNC2, GPC6, MFAP5, SDC2, COL11A1, ANGPTL2, SLC2A3, SVEP1, OLFML3, VSTM4, FBLN5, MYADM, CTSF, SLC12A8, CYP27A1, RECK
